Paper: PMC8575773
Gene lists read by software from the paper's tables and supplementary files (Rummagene). Names were converted to human gene symbols, whatever the organism studied; row order is not kept.

Column: 41419_2021_4317_MOESM6_ESM.docx-0-Gene_Name
Caption: includes 65 of the 75 most frequently identified proteins in both databases (Supplementary Fig. **S2**)  Supplemental information
Genes (65): ACLY, ACTB, ACTN4, AHCY, ALDOA, ANXA1, ANXA11, ANXA5, ANXA6, ATP1A1, BSG, CCT2, CCT3, CD63, CDC42, CFL1, CLIC1, CLTC, EEF2, ENO1, EZR, FASN, FLNA, FLOT1, GAPDH, GDI2, GNAI2, GNAS, GNB1, GNB2, H4C1, HSP90AA1, HSP90AB1, HSPA5, HSPA8, ITGB1, KPNB1, LDHA, LDHB, MSN, MYH9, PDCD6IP, PFN1, PGK1, PKM, PPIA, PRDX1, PRDX2, RAB5C, RAB7A, RAN, RAP1B, RHOA, SLC3A2, TCP1, TFRC, TPI1, TSG101, UBA1, VCP, YWHAB, YWHAE, YWHAG, YWHAQ, YWHAZ

Column: 41419_2021_4317_MOESM6_ESM.docx-1-Gene_Name
Caption: includes 65 of the 75 most frequently identified proteins in both databases (Supplementary Fig. **S2**)  Supplemental information
Genes (8): FADD, RIPK1, RIPK3, TNFRSF10B, TNFRSF1A, TNFRSF1B, TRADD, TRAF2

Column: 41419_2021_4317_MOESM6_ESM.docx-2-ESCRT_III_complex
Caption: includes 65 of the 75 most frequently identified proteins in both databases (Supplementary Fig. **S2**)  Supplemental information
Genes (5): CASP8, CHMP1A, CHMP1B, CHMP4B, MLKL

Column: 41419_2021_4317_MOESM6_ESM.docx-2-Regulation_of_type_I_interferon_production
Caption: includes 65 of the 75 most frequently identified proteins in both databases (Supplementary Fig. **S2**)  Supplemental information
Genes (10): BTK, CASP8, FLOT1, IKBKB, ITCH, MAP2K3, PIK3AP1, POLR3A, POLR3D, TRIM56

Column: 41419_2021_4317_MOESM6_ESM.docx-2-Antigen_processing_and_presentation_of_exogenous_peptide_antigen_via_MHC_class_I
Caption: includes 65 of the 75 most frequently identified proteins in both databases (Supplementary Fig. **S2**)  Supplemental information
Genes (8): B2M, PSMC1, PSMC2, PSMC6, PSMD12, PSMD3, PSMD7, SEC61B

Column: 41419_2021_4317_MOESM6_ESM.docx-2-Phospholipid_binding
Caption: includes 65 of the 75 most frequently identified proteins in both databases (Supplementary Fig. **S2**)  Supplemental information
Genes (19): ANXA1, ANXA11, ANXA4, ANXA6, ANXA7, ARHGAP9, BTK, CHMP2A, CPNE1, CPNE3, ESYT1, ESYT2, IQGAP2, MITD1, MYO1G, PACSIN3, SNX2, SNX9, WDFY4

Column: 41419_2021_4317_MOESM6_ESM.docx-2-Vesicle-mediated_transport
Caption: includes 65 of the 75 most frequently identified proteins in both databases (Supplementary Fig. **S2**)  Supplemental information
Genes (22): ANXA11, AP3B1, ARF4, BCAP31, CANX, CCDC22, CHMP1A, CHMP2A, CHMP4B, CHMP5, COG2, COPA, COPB1, CPNE1, CPNE3, DENND3, DNAJC5, DOCK2, ESYT2, GOLGA3, HTT, WASHC5

Column: 41419_2021_4317_MOESM6_ESM.docx-2-Vesicle-mediated_transport_1
Caption: includes 65 of the 75 most frequently identified proteins in both databases (Supplementary Fig. **S2**)  Supplemental information
Genes (21): LMAN1, LRSAM1, MYO1F, MYO1G, NSF, PACSIN3, PLIN3, PPT1, RAB5A, RDH11, RTN3, SNX2, SNX9, SQSTM1, TRIM27, TXLNA, VPS11, VPS4A, VPS4B, WASHC4, WDFY4

Column: 41419_2021_4317_MOESM6_ESM.docx-3-Gene_names
Caption: includes 65 of the 75 most frequently identified proteins in both databases (Supplementary Fig. **S2**)  Supplemental information
Genes (11): SEC22B, SNAP23, STX3, STX4, STX6, STX7, STX8, VAMP3, VAMP7, VAMP8, VTI1B

Column: 41419_2021_4317_MOESM6_ESM.docx-4-Gene_names
Caption: includes 65 of the 75 most frequently identified proteins in both databases (Supplementary Fig. **S2**)  Supplemental information
Genes (20): RAB11B, RAB11FIP1, RAB14, RAB18, RAB20, RAB21, RAB27A, RAB27B, RAB39A, RAB3D, RAB3GAP1, RAB3GAP2, RAB4A, RAB5A, RAB5C, RAB9A, RABEP1, RABGAP1L, RABGEF1, RALA
